Paper: PMC9618568 (part 3 of 47)
Source: Rummagene, which extracts columns of genes from supplementary tables. Genes are given as human symbols even where the study used another organism, and not in the table's order.

Column: 41467_2022_34255_MOESM9_ESM.xlsx-DCT-gene
Caption: (Fig. 2b–d). The final snATAC-seq library contained a total of 128,008 peak regions among 50,98**6**  Supplementary Data 6
Genes (2372): ITPR1, IGSF11, SEC23IP, UBLCP1, KIF16B, TMEM243, GPR19, ZCCHC4, SLC16A5, ARK2C, HIP1R, ASAP3, DCAF17, VPS8, TBL1X, RBFOX2, RRAGD, C7orf57, DIAPH3, CTBP2, RNF2, PPTC7, PLAC9, KCNIP3, ASB16, DOCK1, FZD8, PTTG1, KCTD1, RFX2, AMOTL2, GRHL1, PLEKHA2, DTNBP1, TLE6, POLN, CDK7, CNOT10, ZNF624, CCDC33, ACVR1C, CPA5, ADAMTS15, SEMA4A, NOTCH1, SGSM1, RIPK2, INSC, CHD8, RSPH4A, PPM1L, TMEM167B, NFIC, PDLIM4, NTN4, SCTR, GPATCH2L, GK, COL6A1, VPS26C, THSD4, FGF14, EPAS1, SLC39A8, MACF1, EDN2, EIF2AK2, CLU, SLC16A14, COL4A3, RPS23, KCNH7, TUBB2A, EYA2, NECTIN1, PLAUR, ZBTB7C, LDHB, TSC22D4, MICAL1, TOP1MT, TRIOBP, SLC16A10, ZSCAN32, MRPL1, TMEM41A, ICE2, CCDC28B, PIK3IP1, CIT, CSK, SOD2, MAPRE2, DNAH3, IRGQ, CELSR1, MARVELD2, TACC1, FNDC3B, TNFRSF12A, CMTM4, VDR, CTDSPL, RFX1, PDE10A, MACC1, MOB3B, MED9, BAG5, MAGI2, GPRIN3, PNRC2, ZSCAN5A, VAV3, MEX3D, ATP6V0E2, ZNF416, SCPEP1, PRDM16, MORN1, SLC25A24, CAPZB, ROBO2, RASL11B, TNS1, ANKRD46, N4BP2L2, ITGB2, SLC22A23, NRARP, CACFD1, RNF141, ANKRD39, CDCP1, ST3GAL1, DZIP1, XPR1, TRIM5, JADE1, PTPN6, SETBP1, PIK3R1, PARP16, VAV2, ACADS, SLAIN2, BCL3, DGAT2, KDM2B, BFSP1, TMEM63A, LRRC52, PGAP1, ELMO1, NEK5, LPCAT1, RASAL1, BCR, ANXA2, LTB4R2, TCOF1, MTX2, WLS, GFI1, CARMIL3, NAGLU, HDDC2, SYNE2, WNT5A, ZNF214, PGAM5, ACP3, SFN, FAHD2A, ELL, PTEN, TSPAN14, KIF20B, SH3RF1, DAPK1, KHDRBS3, TCEANC2, KCNJ10, HSPG2, NEDD9, NHEJ1, GPC6, PRR35, THSD7A, LIMCH1, PLA2G4F, CENPP, ZNF586, RHOT1, BHLHE41, KCNC4, NUDT18, CCDC80, ENDOD1, CNKSR3, MYO18A, CPPED1, EZR, CEP170B, ZNF775, WFDC2, SDC2, MTHFD2, RAB11FIP4, ITCH, PTPRF, LRRK1, ZNF589, TMEM250, DCP1A, BTBD2, FAXC, FMN1, PLCD4, GALNT2, LCLAT1, SAPCD2, SNRK, PTPDC1, STIM1, GAL3ST1, MAPK1, WDR48, KRT7, BCAR1, GAS6, GNAI1, TSC22D2, CTU2, SPAG1, HAS3, NECAP1, ANGPTL4, ABO, METAP1, ACACB, FCSK, BCL9, SEMA3F, DZIP1L, C1orf167, SNX18, RTTN, ELN, LIN9, ZNF420, ZNF689, RFX4, TANK, SPNS3, STOX1, MAML1, SMTNL2, OTOR, TEAD3, IGSF3, TRIP6, RSPH6A, KCNN2, SH3TC2, NKRF, YLPM1, LAMB2, ST6GAL1, NECTIN4, CDC42BPB, INPP5J, APLF, RBAK, POLA1, CREB3L1, CX3CL1, COL27A1, TANC1, ATRN, TECPR2, KLHDC8A, ALDH1L1, CCDC192, PSEN2, DTNA, MICB, SEMA4D, SLC22A5, EPHB4, MTURN, C12orf76, PLGRKT, ZNRF2, B4GALT6, CSNK1G2, GDF7, NFKBIE, POGK, CDK12, ZCCHC14, RAB31, STK39, ELAVL1, TMEM234, TP53I3, MGLL, SULT2B1, ERICH1, LEP, LRBA, ATP8B2, MYH9, MAP3K12, PPP6R1, PAPLN, COL19A1, ABCA5, ZNF496, SUCLG1, RPS6KA3, FAM222A, TULP4, ZNF224, PHLDA3, FHIP2A, TNFRSF1A, BEND3, CLUH, MYEOV, MSI2, ITPK1, AFMID, RPP40, SYNPO, DARS1, RSRP1, DNMBP, VAC14, RPL39L, LRMDA, BHLHE40, LSM10, IP6K3, PLBD2, TIMM10, ZNF24, PRRC2B, LETM2, RAPGEF5, KCTD5, DUSP8, PAOX, TBC1D24, PAK5, ZNF675, TLR5, KCNJ3, CCDC126, SH3BP5L, COX10, SMAD3, IGSF22, ZNF678, MCU, UGT8, ANO10, KCNJ2, RUFY1, DENND1B, ENTPD8, NT5DC3, SIN3B, PXMP2, SEPTIN6, NPY5R, PLB1, RAB3IP, SNX21, MAB21L3, EXTL1, CTNND1, NAAA, IDH3A, PTGES3L, SNTA1, IL17RD, LMO1, THADA, BUB1B, GUF1, IER5, CNTD1, MERTK, SDHA, SPTBN1, CD63, ZNF287, BRCA1, NIPAL1, ARID1B, TSC2, ADAMTS3, BAZ2A, MYBL2, FLVCR1, PRKAR2A, CBX7, OGDH, FAM193A, HPCAL1, AGA, ZFYVE26, TOP1, SYBU, ZDHHC7, ADAP1, ETV4, TSPAN5, ST6GALNAC4, UIMC1, NUS1, SLC2A11, ACTB, PSMD12, RIPOR3, LRP8, KCNN3, RPL37A, SRRM4, PRKCE, TXNDC16, PSPC1, SSR1, MARK1, CRACDL, CDR2L, SPAG9, STAT5A, DCDC2, NGLY1, AGBL4, NOS1, ATP1A1, B3GLCT, TMEM167A, MARK2, SRRM2, LUZP2, WSB1, MMP14, NUCB1, INAVA, PAFAH2, TMEM192, PTDSS1, TRIM23, BCAS3, PALS1, PLCL2, HIVEP3, SH2D3A, EPCAM, STON1, HERC4, C1orf210, GRIK4, BACH2, ITPKB, ALS2CL, MYO3B, ITGB4, MDGA1, NMNAT2, ACOT7, MBNL3, RETREG1, N4BP2L1, BBLN, NUFIP1, TAF5L, SKA1, HIPK2, CHRM3, WARS1, ATP4B, TEAD4, LYN, RAB25, MRGBP, LNX1, GPBAR1, MTM1, SYNM, YTHDC1, CCDC57, NRXN3, CACTIN, BMP6, CROCC, EEPD1, SURF4, PHF6, CHI3L1, TCP11L2, TTLL3, SPP1, NEURL4, CPEB2, EPS8L2, ANKRD18A, TRIM16, ATP8A1, MMP13, MAP4, WIPI2, GNPDA1, GLI1, GFOD1, RAI14, DENND6B, PHLDB1, IZUMO2, DDR1, CTR9, ITGB6, LPP, DOK7, ARAF, KSR1, HHAT, ECHDC2, TMEM232, SACK1G, ZDHHC14, STAG2, KCMF1, HCRTR1, ZNF697, BSPRY, TMEM72, PRTG, ERBB4, DRC8, TPRKB, ARRDC2, C12orf75, SUSD2, TATDN1, UNC5B, ZC3H15, EIF1AD, USP16, RAB15, CSGALNACT1, CPXM2, PAQR5, CRYAA, SNX19, PLAGL1, NOAZFP, ARFGEF3, CLDN8, NENF, PTGR3, DCPS, CRTC1, LARP6, AACS, CCDC34, FANCF, ATL2, GATA3, FGF9, ANGEL2, SCOC, RERE, DPH2, ARHGAP33, TAGLN2, RPE65, RALYL, ABLIM1, PEBP4, ENPP1, EIF1AX, SEPTIN9, RCAN2, MTSS1, SFXN5, LBH, AHDC1, DDAH1, LRRC1, BCL7A, GPAT3, PXN, CTDSPL2, TXN2, SLC27A3, PRSS22, ZNF582, WASHC5, EXD3, ARHGEF2, BTG2, ZNF44, GPR180, GGT1, GSTM5, TRIP11, TM4SF18, EPHA2, SOD3, COX6B1, CLIP2, WDTC1, CALCOCO1, FANCA, HECTD1, APOL4, ZMIZ1, RASAL3, VXN, SLC29A3, BFSP2, SEMA4C, AHNAK2, SEMA4B, SLC25A35, CGNL1, GLIS2, MMRN2, ZNF778, LYPLA2, AFF1, CAVIN2, CNIH3, SNAPIN, ENDOG, CCDC12, AMOTL1, STX6, ZNRF3, UNG, SHCBP1, CLASP2, TMEM177, SET, DDX3X, PREPL, BABAM1, SLC67A1, CNNM2, SORBS2, HSF4, ASAP2, TMEM14C, STEAP1B, CDC42EP1, WDR18, ZNF76, CLCNKB, DUSP19, CLMN, GEMIN8, TTL, TPM1, ZNF878, TECTB, MRPS33, CTU1, MOV10, FAM167A, KCNQ1, NSRP1, STEAP3, COMMD1, COG5, SPMIP3, TMEM39B, PRDX3, WNT7A, NCBP3, CREB5, SUSD4, RAB5C, DCTN4, FSD1L, JRK, ZBED4, ITGA6, SPAG17, PARN, PHF2, CISD2, ZNF615, GTF2IRD1, NYAP1, SLC22A2, EXO1, NOX3, MAD2L2, ZNF292, ERMP1, NR2F2, IPO11, SMC1A, ATF7IP2, ABHD5, FAAP20, SLC22A13, TOX, IL1R1, PITPNM2, TSPAN3, STUM, UBE2E1, CNTNAP2, NANOS3, BNIP3L, CLEC16A, BUB3, TCF24, RIGI, PLEKHO1, DGUOK, ITGB8, SYPL1, TMEM161B, RPS27, ZP4, KPNA2, DLGAP4, IGF2R, SNX9, EDN1, CTIF, TMEM45B, PPFIA2, FCHSD2, KLK15, PGBDF, SPATA13, CDH15, RBM38, KCTD7, TEF, OPCML, GPC1, GABRB1, ATP6V1H, C1QTNF7, SKA3, RPS8, UCK2, MAPK4, FAM221B, REC8, RCAN1, MIPOL1, RNF213, RAB9A, TST, TRIM62, SMUG1, APBB1, PEX5L, EXOSC7, TMEM201, AIG1, TRIM44, B3GNT8, ESRRB, ZNF704, ADTRP, VOPP1, TGFB3, L1CAM, IL15, PLCD3, COX5A, PRKCH, ITPR3, NUPR2, MRO, NAA10, MTG1, S100A2, NUDT14, LSM2, DCTN1, NDRG1, ANKRD2, GTF2H4, DCLK2, NUP107, ZBBX, POFUT2, RPL18A, CARD10, FERMT2, PAN3, YY1, TRMT6, FBP1, RPS19BP1, ZNF343, C4orf36, ZFP30, SNX27, HIBCH, SMS, PAPPA, STPG2, CXCL14, TXNL4A, ACSM1, RTL8A, SFTPD, CRADD, TRNP1, ERN1, TUBA4B, PPFIBP1, MRTFB, SMARCAD1, CCR7, JPT1, ALDH18A1, SCP2, MLF2, LHX1, DHRS11, SPSB4, CDKAL1, WBP1L, ANGPTL2, PLIN2, BRCC3, DENND2B, E2F1, ZNF684, ITGB3, PFKP, PIP4P2, PLK2, CDKN2C, TRAPPC9, HOXD8, ZMPSTE24, YPEL2, SH3RF3, DOLPP1, SLC47A1, CERS5, RPS4X, CSRP2, PRDM2, NR2F1, P4HTM, NUP42, ARHGAP45, ERC1, KCNS3, SLC1A7, ITGA1, CRTAP, SNAP25, TSPYL4, EGLN2, PLEKHA6, PROX1, FRMPD1, RHOG, ECE1, NELL1, RABGEF1, COG2, WDR1, TRPM1, NRBF2, RRP1, IGFBP6, CBLB, SLC27A4, SLC43A1, CAVIN1, PRDM10, HNRNPC, LIAT1, ERCC1, TJP3, SPPL2A, UXS1, ZNF251, DYNC1H1, EPHB3, MALT1, USP13, PTPA, TMEM126A, ERLEC1, CLK2, ZPBP, ADAM15, LRIT3, LY6G5C, EDDM3A, ARF5, B3GALNT1, GSN, NWD1, SMC5, KCNK1, BBS2, BOK, AIF1L, CDH3, VMP1, INPP5A, ASTN1, GPRC5A, TNFRSF19, PGA3, PLXNC1, SLC41A3, MTMR12, SMTN, SPAG16, WDR20, OXLD1, ADO, PRMT6, EFCAB13, GDAP2, ERMARD, FUZ, CLDN25, PAX8, PKIG, DUSP5, SLC46A3, HEATR5A, RAB11FIP3, LRRFIP1, FAM149B1, GPRIN2, TOR4A, ERI3, MINK1, PRDX1, AFF4, RNF130, AMN, MTCH2, RAB20, PPARA, ACSL1, CYRIB, ABCA4, HSD17B8, FOSL2, CREB3L2, KL, ADAM8, UNC5CL, ADAMTS17, RARG, EML6, CAPN13, TTLL11, ETS1, UROD, MPDZ, NFX1, HINT1, FAM32A, ZNF546, SH3BGR, RASGEF1B, CMYA5, RNF122, SLC6A6, CC2D2A, PSD2, PSMA6, AHCYL1, CPM, KCP, TCF7L2, RACGAP1, LAMTOR1, LTBP2, TMEM245, ERLN, OLIG1, BBOX1, ABR, PARD3, LPIN1, ADAM22, KIAA2013, WSB2, ZNF557, PROS1, PADI2, TRAPPC12, CHMP4B, TMEM14A, FMO4, ALAS1, HINT2, IFFO1, MPZL2, RTN4RL2, RALGAPA1, RHOV, CLDN14, GTF2H5, RHOBTB3, HIP1, MYLK, CWC27, BCCIP, AFG2B, APBA1, TMEM120B, SSC5D, SLMAP, FBXL4, RNF150, EMB, XYLT2, CD59, STOX2, PHKA2, SIK2, KCNJ11, ZNF165, LLGL2, DCAF4, POM121, RAB11A, G0S2, CNTFR, IRF2BPL, MAP4K3, CRH, URI1, PCK1, CHPT1, LRRC41, PRKCQ, SRSF4, ZNF277, SNTB1, SDC1, PSMG4, NAP1L4, TTC21B, CDC73, RARA, SMIM1, COQ8A, LHX4, ZMAT2, KCNJ1, CD58, IVD, FAM161A, ARHGEF10L, TOR2A, ZNF385D, NT5M, UTP6, ECT2, CACNA1D, ATG7, LRRC58, SCN1B, EPB41L1, PDIK1L, FAM110B, DYNLRB1, HMGN4, SCD5, MACROD1, PPP1R3C, SLC44A3, NEMF, IQSEC3, KY, DPF2, ANXA4, LEMD1, SDR42E1, CUX1, NANP, CDKN1A, ZNF766, TFCP2L1, DENND3, CIZ1, VEPH1, COPRS, DHX8, NAV1, RNH1, TENT4B, TTC27, SIM1, STK3, TOM1L2, RHEBL1, TACSTD2, OGDHL, ATP9B, RHOBTB2, COMMD9, SERPINA3, KSR2, MAN1A1, TTBK1, VWF, KLHL29, ANXA3, MLST8, IL3RA, CADM1, IRS2, HERC3, INTS1, AP4B1, BBS7, AMPD3, TMEM117, HOXB8, RPL3, TRIM29, TBC1D14, AQP3, SLC35E3, DTD2, RGS3, CDPF1, BCAN, LRRN2, TK2, GPATCH3, KNL1, TRIM24, PPP1R9B, PANK1, SOCS3, DENND10, EYA3, NEK6, FLNB, DGKH, PRR14L, ZNF770, TLE5, TINCR, PRXL2A, MUC5B, GOLM1, SLC9A1, ME2, ZNF423, RPP25, DCAF10, CLN3, FBF1, ACSF2, PMF1-BGLAP, HSPB7, POP5, EIF2B5, NOS1AP, RAD51AP1, ARHGAP6, HOXB1, GCGR, HS6ST2, ASH2L, TTI2, MEF2C, NCLN, RMND5A, ANKRD11, KDM2A, RASGRP3, NAV2, IQSEC1, CALCR, ABITRAM, MAPK8IP3, GDF15, CTNNBIP1, TMEM131L, ALDH3B1, CEACAM16, FGF22, CDK8, ASH1L, ADGRF3, SLTM, CA12, ELOF1, NUMBL, SYNJ2, SOBP, ADGRG1, LAG3, GM2A, WSCD1, UTRN, PALM, GHR, ELFN1, TRPM6, PERM1, ZNF777, HOXD10, EVC, RAN, SCARB1, N4BP3, ABI2, FAM171A1, KRT80, TRPM3, TMEM260, CCNE1, PTPRD, RTEL1, TTC7A, DAGLA, FDX1, CHST3, PXYLP1, SGCA, ESRRG, CSTA, MIA2, MRPL39, GPX2, GSE1, ARPP19, MATCAP1, DAB2IP, IPCEF1, HIVEP2, SLC35F1, IPO7, FAM107B, ADAMTSL2, TBATA, LIMA1, PDGFRL, RIPK4, ELOVL6, TNPO1, SCRN1, SPNS1, ZNF616, FGGY, SMAD6, KIAA0040, HMGA2, EHF, KIAA0930, ANXA7, TNS4, DLEC1, ST3GAL2, IGF1R, LCMT1, TCN2, TBC1D25, SQOR, PCYT2, PGAP3, DNM2, EPB41L4A, MYO10, KLHL3, SERPINA5, PLAAT2, CCDC148, ICA1, SPON2, MTR, USP43, MAP2K3, SHANK2, TBC1D16, HPD, FAM47E, IKZF4, ANP32A, NFRKB, PARD3B, IFTAP, MORF4L1, GCAT, GAB1, CCR4, AP4S1, FNDC9, CHKA, LONRF2, SMAGP, DMPK, MAP2K6, BRINP1, TUT7, SDF2, HPCAL4, EFNA5, VTCN1, VEGFA, TEX2, PTGER3, CYREN, MCCC1, POLDIP2, UNC13D, PAPOLA, AMOT, EGR1, VPS37B, DPH5, KANK3, TUSC1, RPL22, FAM43B, CACNA2D2, GABRB3, LYPD8, IMPA2, MAML2, E2F8, NSMCE3, CAPS2, RBBP8, CAPN1, ELK3, TRIM2, TFEB, PTK2, WNK1, GALNT18, BACE2, IER3, PLCG2, EXTL3, YBX2, SORL1, TCF7, MYCBP2, AGAP1, CHAF1B, COBLL1, VIRMA, SSPN, LXN, LIF, PIM1, RNF212, TAPT1, CCSAP, MITF, PLSCR2, RAI1, ZNF614, STK40, BRI3BP, SFRP1, DHRS12, MYO19, SLC25A33, PHLDB3, ADNP2, TPRG1, NDUFS6, ACCS, FGFR1, SYT7, MCF2L, ELOA, RAD51B, EPM2A, AOPEP, CSDC2, COMMD5, TBC1D20, SHROOM3, RHOD, MSRA, MRPS23, RALB, RPS16, MAP3K9, FOXP1, RFESD, FUT4, RDX, ZNF583, PPP3CA, NCOA4, SNX30, AP5Z1, USP49, IRAK1BP1, ETS2, ADK, COA7, TMCC2, MYO9B, ANXA6, PITPNC1, NAP1L1, NOC4L, CWC22, RANBP3L, NPY1R, TSHZ1, TOP3A, CYB5R5, FAM86B1, PRKAA2, NFIX, ZDHHC24, PRKAR1B, SASH1, NR1H3, MGAT4C, BTBD6, GSDME, DTD1, C3orf52, LACTB2, TMPRSS2, QDPR, CHRNB1, SNRPA1, RUNX1, TJAP1, SLC1A5, INCA1, SUMF1, SMIM10L2B, ATP6V0E1, SEMA6D, IRAK2, CSTF2T, ZNF785, GALK1, PCDH15, KIF13B, SPC24, TUBB3, POLR1A, MECOM, IRAK4, GPR6, NPHP4, CHCHD7, FBXO17, H3-3A, STAP2, RABAC1, ARFGEF2, SNX15, AGPAT3, KCNMA1, DGCR6L, SLC44A2, HMGCS2, CASR, TFAP2B, TMEM265, AUTS2, HCFC2, RNASEH2C, OXR1, OCA2, DDX11, ARHGEF9, HK1, ILF3, STK32B, UBE2L6, PROM2, FAM13A, ZNF568, TMEM108, CADPS2, DSTYK, HS1BP3, COX7A2, ATG10, CCT4, PTPRS, NEDD4L, EPCIP, GPR37L1, EGFR, RELL1, ZNF432, RWDD1, CCDC141, SLC16A12, FHIT, KLHL13, PACSIN2, AFDN, WDFY2, RREB1, SLC7A8, FLI1, PEX12, SERTAD4, VWA1, ATP5F1B, ZNF48, GNAO1, CCNT1, RAB1A, ATP11A, SLC35F2, RBM20, DHX37, ZCCHC3, ADRA2C, SLC20A2, RERG, SALL3, ZNF793, CYP4B1, MICAL3, NSMCE4A, CES5A, SYS1, GGA3, CDC42EP4, PMEPA1, PHTF1, GTF2H1, SYT13, HLA-B, PFDN5, DYNC2I1, CBX8, PDP2, PPP1R8, SP5, SCHIP1, TBC1D30, BAG3, RNF212B, VIM, ABCA2, ZNF440, MGMT, MECP2, TINAGL1, RGS10, TMEM213, PIAS4, HECTD2, APIP, KIAA0232, HDAC4, NT5DC4, USP40, LSM4, ARID5B, METTL27, CDK5R1, HDHD5, DLG5, CHRAC1, RPL34, VWA8, PARP1, CA5A, TXNIP, FRMD3, CACNB3, ZNF43, FAM184A, ZNF462, SUN2, MLLT6, SLC47A2, RPS9, DOK5, MYADM, CASZ1, ACTR10, GSAP, ALDH1A2, FZD3, ADGRV1, SH3BP4, DNAH2, IL6R, DUSP4, SNX3, SHC3, AP2A2, RNF223, EPDR1, CRB3, LARGE1, BEND5, ANAPC1, DYM, DACT2, FOXN3, ZC3H8, BIN1, SPCS2, BTBD16, AKIRIN2, MAST4, TRIM59, PRDM5, ZNF461, DHX15, ARHGEF7, NUDT7, CNOT6L, EIF4G3, EFCAB10, TNNC1, TMEM37, CDK20, LRIG2, OSBPL3, ARIH1, RTN2, CCND2, UST, RSPH9, ZNF763, CFAP20DC, SLC45A4, TTC7B, ZFPM1, FYN, ZFP36L1, RHBDD2, SRARP, CACNA1C, IFFO2, SAXO2, ZC3H7A, CTBS, XYLB, TOR3A, TGFBR2, HSPA1A, WIPF2, BTC, SLC24A3, COG8, TSPAN1, FBRSL1, PDIA5, SOCS2, EGLN3, FKBP9, ADAMTS16, ADARB2, SYAP1, BACH1, ADAMTS9, CEP126, TRIM27, TRIM38, IFT81, ZBTB47, TMEM53, NHS, MTMR11, ZBTB32, ELF3, RAET1G, KICS2, KTN1, RAB12, TEX44, CACNB4, DSG2, UEVLD, PREP, NHSL1, ZNF324, PTPRG, SLC48A1, SLC12A3, PGBD5, TMCO4, GRAMD4, VILL, PTPN4, SMPDL3A, TMED10, RDH10, CTNS, RASGRF1, YARS1, UCP3, AKR7A3, FAM178B, COL18A1, RPS6KB1, PTPN12, MYC, RABGGTB, ZFP3, KIAA1614, ALKBH6, UGGT2, UPP2, FBXO45, STARD10, TUBB2B, SOX9, GRIN3A, MXRA7, EPN3, TSPAN9, PTPN21, BIN3, KBTBD7, ZBTB43, PNKP, RUMY1, FAM107A, JAG1, RNLS, BOLA1, ITGB5, PWWP2A, PICK1, CUBN, TCAF1, PHLDA2, DUSP1, ACVR1, TSN, RXFP2, WDFY1, MED12L, HPS6, EP400, STK24, ADCY5, TSPAN33, KIAA1217, SENP6, CFAP69, CTSL, PPP2R1B, ZNF761, AP1S3, DNAH5, NRK, ZFAND3, AK2, SLC6A17, SLC25A26, DDIT4, MB21D2, ADRA1B, PLEKHB2, THOC1, HOXD9, PLGLB1, LUZP1, RXRA, SRL, SERINC2, FGFR2, CRTAC1, DOCK8, SLC38A7, FREM1, WWC1, SLC2A1, RPL17, VPS35L, TTC29, DNM3, EPB41, PMP22, PPL, IFT43, ABTB3, TRIO, CYS1, MYPOP, SLC50A1, BLVRA, NUP205, DNAAF1, HOXD3, RSPH1, RIT1, LENG8, GLI4, ATXN1, MLPH, ABCG1, CDH26, BSND, CYSTM1, CA2, SERPING1, NAT9, TRIM50, ZW10, ADSL, APBB2, SLC7A1, FADS2, MLLT1, PRKAG2, ACBD3, DDO, TTC39A, SYT8, TACC2, PLEKHA5, SLFN12, ZFAT, SRD5A3, UNC5C, RAB40B, BMPR1A, WAPL, KRT19, CFAP221, ZNF518A, PIGU, OXCT1, CCNO, PLPPR1, ZNF200, POU2AF3, DTNB, B4GALNT3, EMP1, PSMB7, DSE, NF1, AJAP1, SIAH3, RUBCN, TNK2, ABCC3, EPB41L4B, CITED4, RARB, GYPC, MYOF, MAPK10, ALPL, SLC66A2, ZNF438, LMX1B, TMEM61, ACSS1, ITM2C, MICA, ATG12, CD24, LRATD2, KATNAL1, MBOAT1, CWH43, EHD2, TNRC6A, PINK1, CCN1, CENPI, TCP11, CTSH, PIGL, STIP1, KPNA1, USP12, SLC35F5, NHLRC2, CDCA7L, GAD1, LIFR, KLHDC10, SGIP1, PDXK, SMG6, PSMD7, NDUFAF2, ITGA9, DDX55, DBT, LPL, RAB35, FAM220A, ATP11B, AKAP1, PIEZO1, ANKRD50, ALDH2, CIITA, HMBS, LAMA1, ENO1, MACROH2A2, WEE1, ZNF324B, HDHD2, PLA2G3, CARD8, MED24, BMF, SCMH1, THG1L, ELF4, RHBG, RWDD4, PHC2, ARHGAP11B, GTF2A1, ONECUT2, CACNA2D3, TULP1, RTN4RL1, TRAM1, FNIP2, TVP23B, NFE2L2, KAZN, PREX1, COL14A1, THEM4, AGAP3, ERBB2, SKIDA1, RHCG, WNK4, HNRNPD, HSPA12A, PGAM2, PSD4, PRR5L, ERGIC1, GUSB, RMDN3, CARS1, DNAJC7, CYP8B1, SLC39A14, ARFRP1, RAPGEF1, CDC25A, MYRF, DOK4, CKB, DOCK7, GUCY1A1, KLHL11, PUDP, NRG2, PFKM, RPF2, WASF2, YWHAZ, NACA, INHBA, CA10, TEX36, RPL4, NUP93, CAPS, ZNF470, E2F6, LGALS1, ANK3, CLCN5, ARL3, FXR1, VLDLR, CD180, TPH2, SLC9A7, NBPF26, TMEM38B, MAP6, KLHL20, PARP8, VPS13C, CDK19, RBM47, ANXA11, PTPN13, EFHD1, TBC1D22A, SPSB1, RNASE11, PSMA1, MLLT3, TNS3, SH3GL1, C2CD4A, NCOR2, DLGAP1, PRLHR, DMRTA2, CASQ2, CAMTA1, PXK, CAPN2, MACROH2A1, PALMD, FOXH1, PLA2G15, MRAS, MBLAC2, FRMPD2, TGFA, OSBPL10, NONO, PIP5K1B, COMMD6, SLC35B1, ZNF354B, EPN1, TPPP, CTSB, KLHL17, XKR4, KLF4, NBAS, SMAP1, DYNC1LI1, TPST2, DNAJA4, LINGO2, ARSG, TRIM71, BTBD19, ADORA2B, CSRP1, TRIM55, CD9, C14orf132, LARS2, AHI1, CCNJL, TICRR, OSBP2, DACH1, BCL2L1, LITAF, OTUD7A, FGD4, CLINT1, EGF, USP9X, CHD2, DNMT3A, NXPH3, GRIN2D, NUP210, CYP7B1, CYBA, SYNE1, ZSWIM4, NUDT19, ZNF148, GET4, NSA2, EHMT1, SP6, PRPF38A, VGLL4, MAP7D1, SOAT1, PDE7B, SHISA9, ZC3HC1, FDFT1, NEK1, MYO5C, PVALB, SLC6A12, SDK1, TIMM29, NBPF1, MBP, WASF3, PARK7, P3H2, NCS1, MRNIP, GALNT14, TERF2, FBXW2, TMEM183A, TTC13, STAT3, CLPP, ABHD17C, ISY1, EID1, CDKN2AIP, UCKL1, TUSC2, CDK14, CFAP61, ABTB2, SEPHS1, ALOX5, SORCS3, CENPF, DNAJC11, FSTL4, HS6ST1, PDE9A, ATP1B3, PLPBP, DIDO1, ADCY9, DYNLRB2, LCN10, KCNJ16, CHMP4A, NAALADL2, PSAT1, KDM4B, NRG1, DSC2, DEFB115, PRICKLE1, OGFOD2, PPP1R1A, ELF1, OLFM4, NUDT4, ANKS1A, PPP1CA, CECR2, AREL1, ARSD, CKMT2, ETFA, ZNF875, SLC26A2, CFDP1, SH3GLB2, STX8, TREH, SIL1, HSPA4L, UBE2H, NUAK2, B3GNT6, CMIP, NEK7, CALML3, HLCS, KITLG, SH3PXD2A, PFKL, SKAP1, CDH16, POLB, ST7L, RIPOR1, NINL, GULP1, ARHGEF17, HOXB3, NSUN7, RFPL4B, MAPKAPK2, NUP160, HMGB3, GNG7, MRPL33, DENND4B, NSUN3, SACK1F, NEURL1B, PKHD1, PIF1, MAL, PDE5A, SACK1B, OTUB2, MYBBP1A, TAF4B, WWP2, HBS1L, SMKR1, MAGEF1, BRMS1, TGFBR3, IFIT1, CNOT12, TNFRSF11B, BNC2, CMTM7, CELSR3, ADAM7, BTN3A1, DAP, ZP3, LRRC8C, CCDC13, ADRB1, PYGB, SPRY4, MMP2, NUAK1, PPP6R2, CCNA2, CD99, TOMM70, BTBD3, TNFRSF21, DNAL1, PDGFB, RSL24D1, SNX10, VCAN, ABCC5, TACC3, PTGFR, MMP15, ABCB9, PDE8A, DENND2A, AHNAK, KCTD2, GATA4, DDX10, GRIK2, AGTPBP1, EMX1, CINP, ARID1A, KIF26B, HELT, CAMP, RGS14, SMAD5, POLDIP3, UBC, RFC2, ABL1, METTL21A, PDZRN3, ARPC1B, COL4A2, ZFX, RABIF, SLC60A1, TMEM219, STON2, BUD13, ANKRD33B, HELB, EPHB2, MRPS6, SLC35D1, FRMD4A, ARL13B, AQP5, KCTD15, FGF13, LGMN, SVIL, C4orf51, SLC39A13, SYTL2, PLCD1, TRAF1, RIDA, SGK3, SPTB, LSM14A, HAT1, PISD, RAB28, ZNF205, PBXIP1, RTKN2, DCTD, TMTC1, MCCD1, KCNIP1, PRP4K, MAP1LC3A, SLC25A17, UBR3, KANK1, OXA1L, ATP2A2, TPD52L1, VPS13D, NDUFAF6, LIPH, TPCN2, PRKCA, PRMT2, OPTC, RIPK1, HTRA2, ARHGEF3, GRAMD1B, RNF38, TBC1D9, MARCHF10, CCS, HS3ST1, DUSP22, ZNF527, HIF1AN, ASB4, FANCE, MEPE, EPS8L1, CUEDC1, KREMEN1, ZNF695, CNOT6, ZFP14, COBL, CD86, SLC16A9, KLF13, MT2A, BCL7C, TRABD2B, ALG14, DHRSX, DNER, DPF3, ECPAS, FRAS1, ACTR3B, ZKSCAN2, CLIC1, DCTN5, HLF, LGALS3, FHOD3, ZDHHC18, UBN1, FARP1, SPTBN2, DNAH9, SLC38A11, TTC1, PAXIP1
